Paper: PMC13597434
Gene lists read by software from the paper's tables and supplementary files (Rummagene). Names were converted to human gene symbols, whatever the organism studied; row order is not kept.

Column: DataSheet1.docx-1-Gene
Genes (8): AIM2, HK2, IL18, IL6, LDHA, NLRP3, PKM, SLC2A1

Column: DataSheet1.docx-2-Name
Genes (6): AIM2, CD68, HK2, LDHA, NLRP3, PKM
